Paper: PMC6185985 (part 7 of 7)
Source: Rummagene, which extracts columns of genes from supplementary tables. Genes are given as human symbols even where the study used another organism, and not in the table's order.

Column: 41467_2018_6498_MOESM7_ESM.xlsx-Sheet1-Unnamed_474
Caption: (Supplementary Table 2) to identify gene-set signatures representing highly expressed cell-type-specific genes (Supplementary data **4**)  Supplementary Data 4
Genes (5): NAA38, ID2, ITGAV, ALG2, BLVRB

Column: 41467_2018_6498_MOESM7_ESM.xlsx-Sheet1-Unnamed_475
Caption: (Supplementary Table 2) to identify gene-set signatures representing highly expressed cell-type-specific genes (Supplementary data **4**)  Supplementary Data 4
Genes (5): C1RL, PRR15L, UHMK1, SLC29A1, VMP1

Column: 41467_2018_6498_MOESM7_ESM.xlsx-Sheet1-Unnamed_476
Caption: (Supplementary Table 2) to identify gene-set signatures representing highly expressed cell-type-specific genes (Supplementary data **4**)  Supplementary Data 4
Genes (5): RAPGEF5, VPS26B, ABCG1, TSPAN5, CYFIP1

Column: 41467_2018_6498_MOESM7_ESM.xlsx-Sheet1-Unnamed_477
Caption: (Supplementary Table 2) to identify gene-set signatures representing highly expressed cell-type-specific genes (Supplementary data **4**)  Supplementary Data 4
Genes (5): HPN, MAP3K1, CFAP68, FBXW7, ABHD4

Column: 41467_2018_6498_MOESM7_ESM.xlsx-Sheet1-Unnamed_478
Caption: (Supplementary Table 2) to identify gene-set signatures representing highly expressed cell-type-specific genes (Supplementary data **4**)  Supplementary Data 4
Genes (5): KRT18, ZBTB41, MYO1E, ICAM1, GDAP1

Column: 41467_2018_6498_MOESM7_ESM.xlsx-Sheet1-Unnamed_479
Caption: (Supplementary Table 2) to identify gene-set signatures representing highly expressed cell-type-specific genes (Supplementary data **4**)  Supplementary Data 4
Genes (5): AGT, ITGA2, ZNF281, NAV1, MTERF4

Column: 41467_2018_6498_MOESM7_ESM.xlsx-Sheet1-Unnamed_480
Caption: (Supplementary Table 2) to identify gene-set signatures representing highly expressed cell-type-specific genes (Supplementary data **4**)  Supplementary Data 4
Genes (5): EPHX2, RAB3IP, KDELR3, PTGFRN, TMEM51

Column: 41467_2018_6498_MOESM7_ESM.xlsx-Sheet1-Unnamed_481
Caption: (Supplementary Table 2) to identify gene-set signatures representing highly expressed cell-type-specific genes (Supplementary data **4**)  Supplementary Data 4
Genes (5): TPM1, UBB, CFAP36, GCNT3, YBX3

Column: 41467_2018_6498_MOESM7_ESM.xlsx-Sheet1-Unnamed_482
Caption: (Supplementary Table 2) to identify gene-set signatures representing highly expressed cell-type-specific genes (Supplementary data **4**)  Supplementary Data 4
Genes (5): YARS1, IGFBP7, TBCC, SMDT1, TRIB1

Column: 41467_2018_6498_MOESM7_ESM.xlsx-Sheet1-Unnamed_483
Caption: (Supplementary Table 2) to identify gene-set signatures representing highly expressed cell-type-specific genes (Supplementary data **4**)  Supplementary Data 4
Genes (5): PON2, MAP1A, RAB9A, FKBP2, SAMD3

Column: 41467_2018_6498_MOESM7_ESM.xlsx-Sheet1-Unnamed_485
Caption: (Supplementary Table 2) to identify gene-set signatures representing highly expressed cell-type-specific genes (Supplementary data **4**)  Supplementary Data 4
Genes (5): SMAD7, GDF15, NDUFA1, ITGB1BP1, TNFRSF12A

Column: 41467_2018_6498_MOESM7_ESM.xlsx-Sheet1-Unnamed_486
Caption: (Supplementary Table 2) to identify gene-set signatures representing highly expressed cell-type-specific genes (Supplementary data **4**)  Supplementary Data 4
Genes (5): FAM161A, TPST1, PKM, PMP22, LTAP1

Column: 41467_2018_6498_MOESM7_ESM.xlsx-Sheet1-Unnamed_487
Caption: (Supplementary Table 2) to identify gene-set signatures representing highly expressed cell-type-specific genes (Supplementary data **4**)  Supplementary Data 4
Genes (5): CLDN10, HDAC7, TMEM165, MEGF9, H1-10

Column: 41467_2018_6498_MOESM7_ESM.xlsx-Sheet1-Unnamed_488
Caption: (Supplementary Table 2) to identify gene-set signatures representing highly expressed cell-type-specific genes (Supplementary data **4**)  Supplementary Data 4
Genes (5): VPS41, PTGFRN, CHN1, ZYX, MARCKS

Column: 41467_2018_6498_MOESM7_ESM.xlsx-Sheet1-Unnamed_489
Caption: (Supplementary Table 2) to identify gene-set signatures representing highly expressed cell-type-specific genes (Supplementary data **4**)  Supplementary Data 4
Genes (5): RHBDF1, CD164, PDCD4, EXOC2, PLAU

Column: 41467_2018_6498_MOESM7_ESM.xlsx-Sheet1-Unnamed_490
Caption: (Supplementary Table 2) to identify gene-set signatures representing highly expressed cell-type-specific genes (Supplementary data **4**)  Supplementary Data 4
Genes (5): JAM3, MYEF2, PPP2CB, TSPAN13, NFIA

Column: 41467_2018_6498_MOESM7_ESM.xlsx-Sheet1-Unnamed_492
Caption: (Supplementary Table 2) to identify gene-set signatures representing highly expressed cell-type-specific genes (Supplementary data **4**)  Supplementary Data 4
Genes (5): PARVA, MYL12B, SGSM2, PRDX1, HPS4

Column: 41467_2018_6498_MOESM7_ESM.xlsx-Sheet1-Unnamed_493
Caption: (Supplementary Table 2) to identify gene-set signatures representing highly expressed cell-type-specific genes (Supplementary data **4**)  Supplementary Data 4
Genes (5): NRCAM, ZBTB4, SPTSSA, MSANTD3, ATP1B1

Column: 41467_2018_6498_MOESM7_ESM.xlsx-Sheet1-Unnamed_494
Caption: (Supplementary Table 2) to identify gene-set signatures representing highly expressed cell-type-specific genes (Supplementary data **4**)  Supplementary Data 4
Genes (5): ECH1, ETS2, ABHD10, APEX1, TBC1D1

Column: 41467_2018_6498_MOESM7_ESM.xlsx-Sheet1-Unnamed_495
Caption: (Supplementary Table 2) to identify gene-set signatures representing highly expressed cell-type-specific genes (Supplementary data **4**)  Supplementary Data 4
Genes (5): CLDN7, KIF1C, ZC3H6, SNAP25, SASH1

Column: 41467_2018_6498_MOESM7_ESM.xlsx-Sheet1-Unnamed_496
Caption: (Supplementary Table 2) to identify gene-set signatures representing highly expressed cell-type-specific genes (Supplementary data **4**)  Supplementary Data 4
Genes (5): TMTC3, SLC29A1, EPS8L3, PTPRK, NAXE

Column: 41467_2018_6498_MOESM7_ESM.xlsx-Sheet1-Unnamed_497
Caption: (Supplementary Table 2) to identify gene-set signatures representing highly expressed cell-type-specific genes (Supplementary data **4**)  Supplementary Data 4
Genes (5): PPID, IARS1, SDCBP, SELENOI, DBNDD1

Column: 41467_2018_6498_MOESM7_ESM.xlsx-Sheet1-Unnamed_498
Caption: (Supplementary Table 2) to identify gene-set signatures representing highly expressed cell-type-specific genes (Supplementary data **4**)  Supplementary Data 4
Genes (5): AHR, MTSS2, TMEM98, DUSP1, SESN2

Column: 41467_2018_6498_MOESM7_ESM.xlsx-Sheet1-Unnamed_499
Caption: (Supplementary Table 2) to identify gene-set signatures representing highly expressed cell-type-specific genes (Supplementary data **4**)  Supplementary Data 4
Genes (5): CHP1, PRKACB, PRPS1, RCAN1, PERP

Column: 41467_2018_6498_MOESM7_ESM.xlsx-Sheet1-Unnamed_500
Caption: (Supplementary Table 2) to identify gene-set signatures representing highly expressed cell-type-specific genes (Supplementary data **4**)  Supplementary Data 4
Genes (5): GALNT10, PROX1, TMBIM1, EIF3F, SYT11

Column: 41467_2018_6498_MOESM7_ESM.xlsx-Sheet1-Unnamed_501
Caption: (Supplementary Table 2) to identify gene-set signatures representing highly expressed cell-type-specific genes (Supplementary data **4**)  Supplementary Data 4
Genes (5): ARHGAP26, GRPEL2, RBPJ, PELO, SGPL1

Column: 41467_2018_6498_MOESM7_ESM.xlsx-Sheet1-Unnamed_502
Caption: (Supplementary Table 2) to identify gene-set signatures representing highly expressed cell-type-specific genes (Supplementary data **4**)  Supplementary Data 4
Genes (5): STXBP5, MANEAL, TP53INP2, ABCA1, RPL9

Column: 41467_2018_6498_MOESM7_ESM.xlsx-Sheet1-Unnamed_503
Caption: (Supplementary Table 2) to identify gene-set signatures representing highly expressed cell-type-specific genes (Supplementary data **4**)  Supplementary Data 4
Genes (5): ITPK1, RPL27, FARP1, ITGB1, GNA13

Column: 41467_2018_6498_MOESM7_ESM.xlsx-Sheet1-Unnamed_504
Caption: (Supplementary Table 2) to identify gene-set signatures representing highly expressed cell-type-specific genes (Supplementary data **4**)  Supplementary Data 4
Genes (5): NR1H4, ACVR1C, DIMT1, TMEM147, MSN

Column: 41467_2018_6498_MOESM7_ESM.xlsx-Sheet1-Unnamed_505
Caption: (Supplementary Table 2) to identify gene-set signatures representing highly expressed cell-type-specific genes (Supplementary data **4**)  Supplementary Data 4
Genes (5): LBH, ZBED11, BAZ1A, TPD52, SLC38A2

Column: 41467_2018_6498_MOESM7_ESM.xlsx-Sheet1-Unnamed_506
Caption: (Supplementary Table 2) to identify gene-set signatures representing highly expressed cell-type-specific genes (Supplementary data **4**)  Supplementary Data 4
Genes (5): TMEM258, HAPSTR1, VAMP8, DPYSL2, MGAT4B

Column: 41467_2018_6498_MOESM7_ESM.xlsx-Sheet1-Unnamed_507
Caption: (Supplementary Table 2) to identify gene-set signatures representing highly expressed cell-type-specific genes (Supplementary data **4**)  Supplementary Data 4
Genes (5): ST8SIA3, SPSB1, TARS1, IGSF6, PEPD

Column: 41467_2018_6498_MOESM7_ESM.xlsx-Sheet1-Unnamed_508
Caption: (Supplementary Table 2) to identify gene-set signatures representing highly expressed cell-type-specific genes (Supplementary data **4**)  Supplementary Data 4
Genes (5): SPOPL, STX16, TBC1D16, PIK3R1, MAP3K20

Column: 41467_2018_6498_MOESM7_ESM.xlsx-Sheet1-Unnamed_509
Caption: (Supplementary Table 2) to identify gene-set signatures representing highly expressed cell-type-specific genes (Supplementary data **4**)  Supplementary Data 4
Genes (5): NDUFC1, CCL28, CDCP1, TNFSF10, TRIB3

Column: 41467_2018_6498_MOESM7_ESM.xlsx-Sheet1-Unnamed_510
Caption: (Supplementary Table 2) to identify gene-set signatures representing highly expressed cell-type-specific genes (Supplementary data **4**)  Supplementary Data 4
Genes (5): ATP6AP1, VDR, MAL2, KCTD13, ADCY5

Column: 41467_2018_6498_MOESM7_ESM.xlsx-Sheet1-Unnamed_511
Caption: (Supplementary Table 2) to identify gene-set signatures representing highly expressed cell-type-specific genes (Supplementary data **4**)  Supplementary Data 4
Genes (5): POLR1D, NMRK1, CRMP1, PTGFRN, PDE3A

Column: 41467_2018_6498_MOESM7_ESM.xlsx-Sheet1-Unnamed_512
Caption: (Supplementary Table 2) to identify gene-set signatures representing highly expressed cell-type-specific genes (Supplementary data **4**)  Supplementary Data 4
Genes (5): PLOD2, CXCL16, PRDX6, NRP1, ANAPC11

Column: 41467_2018_6498_MOESM7_ESM.xlsx-Sheet1-Unnamed_513
Caption: (Supplementary Table 2) to identify gene-set signatures representing highly expressed cell-type-specific genes (Supplementary data **4**)  Supplementary Data 4
Genes (5): RPL12, FKBP9, BAZ1A, BEX2, MAP3K2

Column: 41467_2018_6498_MOESM7_ESM.xlsx-Sheet1-Unnamed_515
Caption: (Supplementary Table 2) to identify gene-set signatures representing highly expressed cell-type-specific genes (Supplementary data **4**)  Supplementary Data 4
Genes (5): CNOT12, RPS4Y1, RHOU, CIRBP, NDUFB2

Column: 41467_2018_6498_MOESM7_ESM.xlsx-Sheet1-Unnamed_516
Caption: (Supplementary Table 2) to identify gene-set signatures representing highly expressed cell-type-specific genes (Supplementary data **4**)  Supplementary Data 4
Genes (5): CEP170, UNC5CL, RCC2, ITFG1, DARS1

Column: 41467_2018_6498_MOESM7_ESM.xlsx-Sheet1-Unnamed_517
Caption: (Supplementary Table 2) to identify gene-set signatures representing highly expressed cell-type-specific genes (Supplementary data **4**)  Supplementary Data 4
Genes (5): NDUFAF8, ABRACL, SNAP23, VAMP8, PLSCR4

Column: 41467_2018_6498_MOESM7_ESM.xlsx-Sheet1-Unnamed_518
Caption: (Supplementary Table 2) to identify gene-set signatures representing highly expressed cell-type-specific genes (Supplementary data **4**)  Supplementary Data 4
Genes (5): MTERF2, EBP, RCC2, RETSAT, PRAF2

Column: 41467_2018_6498_MOESM7_ESM.xlsx-Sheet1-Unnamed_519
Caption: (Supplementary Table 2) to identify gene-set signatures representing highly expressed cell-type-specific genes (Supplementary data **4**)  Supplementary Data 4
Genes (5): CCT4, RNF168, RAB9A, HEYL, SEC14L1

Column: 41467_2018_6498_MOESM7_ESM.xlsx-Sheet1-Unnamed_520
Caption: (Supplementary Table 2) to identify gene-set signatures representing highly expressed cell-type-specific genes (Supplementary data **4**)  Supplementary Data 4
Genes (5): HPCAL1, SYNGR2, PCNX1, PELI1, CDK2AP1

Column: 41467_2018_6498_MOESM7_ESM.xlsx-Sheet1-Unnamed_521
Caption: (Supplementary Table 2) to identify gene-set signatures representing highly expressed cell-type-specific genes (Supplementary data **4**)  Supplementary Data 4
Genes (5): FLRT2, ITGB4, YIPF6, KDELR2, FXR1

Column: 41467_2018_6498_MOESM7_ESM.xlsx-Sheet1-Unnamed_522
Caption: (Supplementary Table 2) to identify gene-set signatures representing highly expressed cell-type-specific genes (Supplementary data **4**)  Supplementary Data 4
Genes (5): CHMP4C, SLFN5, FYN, AGTPBP1, COA3

Column: 41467_2018_6498_MOESM7_ESM.xlsx-Sheet1-Unnamed_523
Caption: (Supplementary Table 2) to identify gene-set signatures representing highly expressed cell-type-specific genes (Supplementary data **4**)  Supplementary Data 4
Genes (5): C12orf76, CTSB, ATXN2, S100A13, GATA6

Column: 41467_2018_6498_MOESM7_ESM.xlsx-Sheet1-Unnamed_524
Caption: (Supplementary Table 2) to identify gene-set signatures representing highly expressed cell-type-specific genes (Supplementary data **4**)  Supplementary Data 4
Genes (5): TMEM214, FAM167A, CFLAR, EIF4E2, ZNF746

Column: 41467_2018_6498_MOESM7_ESM.xlsx-Sheet1-Unnamed_525
Caption: (Supplementary Table 2) to identify gene-set signatures representing highly expressed cell-type-specific genes (Supplementary data **4**)  Supplementary Data 4
Genes (5): NLN, BPGM, DYNLRB1, JUP, ABAT

Column: 41467_2018_6498_MOESM7_ESM.xlsx-Sheet1-Unnamed_526
Caption: (Supplementary Table 2) to identify gene-set signatures representing highly expressed cell-type-specific genes (Supplementary data **4**)  Supplementary Data 4
Genes (5): FNIP2, ARID5B, DTX3, HIPK2, DST

Column: 41467_2018_6498_MOESM7_ESM.xlsx-Sheet1-Unnamed_527
Caption: (Supplementary Table 2) to identify gene-set signatures representing highly expressed cell-type-specific genes (Supplementary data **4**)  Supplementary Data 4
Genes (5): SP100, STK24, PDZRN3, COX7A2, RLIM

Column: 41467_2018_6498_MOESM7_ESM.xlsx-Sheet1-Unnamed_528
Caption: (Supplementary Table 2) to identify gene-set signatures representing highly expressed cell-type-specific genes (Supplementary data **4**)  Supplementary Data 4
Genes (5): SLC40A1, TMEM125, SKIL, HMGN3, GPRASP1

Column: 41467_2018_6498_MOESM7_ESM.xlsx-Sheet1-Unnamed_529
Caption: (Supplementary Table 2) to identify gene-set signatures representing highly expressed cell-type-specific genes (Supplementary data **4**)  Supplementary Data 4
Genes (5): TMEM205, RPL36, SOWAHC, EML6, ITGB1

Column: 41467_2018_6498_MOESM7_ESM.xlsx-Sheet1-Unnamed_530
Caption: (Supplementary Table 2) to identify gene-set signatures representing highly expressed cell-type-specific genes (Supplementary data **4**)  Supplementary Data 4
Genes (5): LAD1, SOX10, PRKAG2, CTDSP2, SRPK2

Column: 41467_2018_6498_MOESM7_ESM.xlsx-Sheet1-Unnamed_531
Caption: (Supplementary Table 2) to identify gene-set signatures representing highly expressed cell-type-specific genes (Supplementary data **4**)  Supplementary Data 4
Genes (5): TMT1A, RBPMS, RASA4, ABI2, TJP2

Column: 41467_2018_6498_MOESM7_ESM.xlsx-Sheet1-Unnamed_532
Caption: (Supplementary Table 2) to identify gene-set signatures representing highly expressed cell-type-specific genes (Supplementary data **4**)  Supplementary Data 4
Genes (5): SLC17A4, AK2, RBM47, TMEM38B, ZBTB38

Column: 41467_2018_6498_MOESM7_ESM.xlsx-Sheet1-Unnamed_533
Caption: (Supplementary Table 2) to identify gene-set signatures representing highly expressed cell-type-specific genes (Supplementary data **4**)  Supplementary Data 4
Genes (5): PCK2, PARD3, ARHGAP26, ABHD16A, HABP4

Column: 41467_2018_6498_MOESM7_ESM.xlsx-Sheet1-Unnamed_534
Caption: (Supplementary Table 2) to identify gene-set signatures representing highly expressed cell-type-specific genes (Supplementary data **4**)  Supplementary Data 4
Genes (5): CAPN1, H2AZ1, TOMM34, TSPAN6, BOLA3

Column: 41467_2018_6498_MOESM7_ESM.xlsx-Sheet1-Unnamed_535
Caption: (Supplementary Table 2) to identify gene-set signatures representing highly expressed cell-type-specific genes (Supplementary data **4**)  Supplementary Data 4
Genes (5): CYP1B1, TCF4, ABHD11, CADPS, PSIP1

Column: 41467_2018_6498_MOESM7_ESM.xlsx-Sheet1-Unnamed_536
Caption: (Supplementary Table 2) to identify gene-set signatures representing highly expressed cell-type-specific genes (Supplementary data **4**)  Supplementary Data 4
Genes (5): ANXA6, CHD7, TRIO, EFNA1, CREB5

Column: 41467_2018_6498_MOESM7_ESM.xlsx-Sheet1-Unnamed_537
Caption: (Supplementary Table 2) to identify gene-set signatures representing highly expressed cell-type-specific genes (Supplementary data **4**)  Supplementary Data 4
Genes (5): EIF3E, UNC80, RIPK2, TWSG1, TRNP1

Column: 41467_2018_6498_MOESM7_ESM.xlsx-Sheet1-Unnamed_538
Caption: (Supplementary Table 2) to identify gene-set signatures representing highly expressed cell-type-specific genes (Supplementary data **4**)  Supplementary Data 4
Genes (5): CDK4, CMIP, RUNX1, PRDX4, FKBP5

Column: 41467_2018_6498_MOESM7_ESM.xlsx-Sheet1-Unnamed_539
Caption: (Supplementary Table 2) to identify gene-set signatures representing highly expressed cell-type-specific genes (Supplementary data **4**)  Supplementary Data 4
Genes (5): AHI1, GOLT1B, VOPP1, TNFRSF1B, RPL39

Column: 41467_2018_6498_MOESM7_ESM.xlsx-Sheet1-Unnamed_540
Caption: (Supplementary Table 2) to identify gene-set signatures representing highly expressed cell-type-specific genes (Supplementary data **4**)  Supplementary Data 4
Genes (5): ARHGAP29, ARSD, UBL5, GOLIM4, HERPUD1

Column: 41467_2018_6498_MOESM7_ESM.xlsx-Sheet1-Unnamed_541
Caption: (Supplementary Table 2) to identify gene-set signatures representing highly expressed cell-type-specific genes (Supplementary data **4**)  Supplementary Data 4
Genes (5): CXCL3, PLS3, RAB11FIP5, NOMO1, FZD5

Column: 41467_2018_6498_MOESM7_ESM.xlsx-Sheet1-Unnamed_542
Caption: (Supplementary Table 2) to identify gene-set signatures representing highly expressed cell-type-specific genes (Supplementary data **4**)  Supplementary Data 4
Genes (5): PPIC, IER3, IDI1, DUSP6, EIF4EBP2

Column: 41467_2018_6498_MOESM7_ESM.xlsx-Sheet1-Unnamed_543
Caption: (Supplementary Table 2) to identify gene-set signatures representing highly expressed cell-type-specific genes (Supplementary data **4**)  Supplementary Data 4
Genes (5): RASAL2, HSP90AB1, ANKRD36, MYL6, PRKCA

Column: 41467_2018_6498_MOESM7_ESM.xlsx-Sheet1-Unnamed_544
Caption: (Supplementary Table 2) to identify gene-set signatures representing highly expressed cell-type-specific genes (Supplementary data **4**)  Supplementary Data 4
Genes (5): ACO1, RSL24D1, PKD2, GYG1, TIMP3

Column: 41467_2018_6498_MOESM7_ESM.xlsx-Sheet1-Unnamed_545
Caption: (Supplementary Table 2) to identify gene-set signatures representing highly expressed cell-type-specific genes (Supplementary data **4**)  Supplementary Data 4
Genes (5): CPEB4, OCLN, MTDH, VAMP2, TMSB10

Column: 41467_2018_6498_MOESM7_ESM.xlsx-Sheet1-Unnamed_546
Caption: (Supplementary Table 2) to identify gene-set signatures representing highly expressed cell-type-specific genes (Supplementary data **4**)  Supplementary Data 4
Genes (5): ATP6V1D, FNDC3B, DAB2IP, DNAJC12, ADAM28

Column: 41467_2018_6498_MOESM7_ESM.xlsx-Sheet1-Unnamed_547
Caption: (Supplementary Table 2) to identify gene-set signatures representing highly expressed cell-type-specific genes (Supplementary data **4**)  Supplementary Data 4
Genes (5): SLC4A7, BNIP3, RAB11A, SERPINB6, IL1RN

Column: 41467_2018_6498_MOESM7_ESM.xlsx-Sheet1-Unnamed_549
Caption: (Supplementary Table 2) to identify gene-set signatures representing highly expressed cell-type-specific genes (Supplementary data **4**)  Supplementary Data 4
Genes (5): VASN, MKRN2, CALCOCO2, MAP4, PARD3

Column: 41467_2018_6498_MOESM7_ESM.xlsx-Sheet1-Unnamed_551
Caption: (Supplementary Table 2) to identify gene-set signatures representing highly expressed cell-type-specific genes (Supplementary data **4**)  Supplementary Data 4
Genes (5): RPS2, HLA-C, ATP5MF, RHOQ, PTDSS1

Column: 41467_2018_6498_MOESM7_ESM.xlsx-Sheet1-Unnamed_552
Caption: (Supplementary Table 2) to identify gene-set signatures representing highly expressed cell-type-specific genes (Supplementary data **4**)  Supplementary Data 4
Genes (5): SERP1, PTPRC, EIF3M, EPB41L3, PNMA2

Column: 41467_2018_6498_MOESM7_ESM.xlsx-Sheet1-Unnamed_554
Caption: (Supplementary Table 2) to identify gene-set signatures representing highly expressed cell-type-specific genes (Supplementary data **4**)  Supplementary Data 4
Genes (5): ATG3, UQCRQ, ANKRD9, XPOT, RPS8

Column: 41467_2018_6498_MOESM7_ESM.xlsx-Sheet1-Unnamed_555
Caption: (Supplementary Table 2) to identify gene-set signatures representing highly expressed cell-type-specific genes (Supplementary data **4**)  Supplementary Data 4
Genes (5): SPATS2L, CTTN, HSD17B12, SLAIN2, PHC2

Column: 41467_2018_6498_MOESM7_ESM.xlsx-Sheet1-Unnamed_556
Caption: (Supplementary Table 2) to identify gene-set signatures representing highly expressed cell-type-specific genes (Supplementary data **4**)  Supplementary Data 4
Genes (5): ADGRA3, ANKRD36B, ANKMY2, COPZ1, EPAS1

Column: 41467_2018_6498_MOESM7_ESM.xlsx-Sheet1-Unnamed_557
Caption: (Supplementary Table 2) to identify gene-set signatures representing highly expressed cell-type-specific genes (Supplementary data **4**)  Supplementary Data 4
Genes (5): ENC1, EXOC5, CAV1, ARPC2, CAPZB

Column: 41467_2018_6498_MOESM7_ESM.xlsx-Sheet1-Unnamed_558
Caption: (Supplementary Table 2) to identify gene-set signatures representing highly expressed cell-type-specific genes (Supplementary data **4**)  Supplementary Data 4
Genes (5): F11R, MGAT4B, ATRAID, ISCU, TGFBR1

Column: 41467_2018_6498_MOESM7_ESM.xlsx-Sheet1-Unnamed_559
Caption: (Supplementary Table 2) to identify gene-set signatures representing highly expressed cell-type-specific genes (Supplementary data **4**)  Supplementary Data 4
Genes (5): LMO4, GCLC, ELMO2, SERF2, WDR1

Column: 41467_2018_6498_MOESM7_ESM.xlsx-Sheet1-Unnamed_560
Caption: (Supplementary Table 2) to identify gene-set signatures representing highly expressed cell-type-specific genes (Supplementary data **4**)  Supplementary Data 4
Genes (5): RCAN3, SNU13, CAP1, EEF1A1, PDE5A

Column: 41467_2018_6498_MOESM7_ESM.xlsx-Sheet1-Unnamed_562
Caption: (Supplementary Table 2) to identify gene-set signatures representing highly expressed cell-type-specific genes (Supplementary data **4**)  Supplementary Data 4
Genes (5): KDELR1, RPL23, HECTD4, ADH5, ENAH

Column: 41467_2018_6498_MOESM7_ESM.xlsx-Sheet1-Unnamed_563
Caption: (Supplementary Table 2) to identify gene-set signatures representing highly expressed cell-type-specific genes (Supplementary data **4**)  Supplementary Data 4
Genes (5): MYO10, MAB21L3, NINJ1, RPL27A, APPL1

Column: 41467_2018_6498_MOESM7_ESM.xlsx-Sheet1-Unnamed_564
Caption: (Supplementary Table 2) to identify gene-set signatures representing highly expressed cell-type-specific genes (Supplementary data **4**)  Supplementary Data 4
Genes (5): ATP10B, SELENOS, RPL26, REPIN1, RAP1GAP2

Column: 41467_2018_6498_MOESM7_ESM.xlsx-Sheet1-Unnamed_565
Caption: (Supplementary Table 2) to identify gene-set signatures representing highly expressed cell-type-specific genes (Supplementary data **4**)  Supplementary Data 4
Genes (5): TMEM59, RRAGC, PRDM16, OSTC, CNN3

Column: 41467_2018_6498_MOESM7_ESM.xlsx-Sheet1-Unnamed_566
Caption: (Supplementary Table 2) to identify gene-set signatures representing highly expressed cell-type-specific genes (Supplementary data **4**)  Supplementary Data 4
Genes (5): PACSIN2, GALNT1, AFF1, TUBA1A, SUCLG2

Column: 41467_2018_6498_MOESM7_ESM.xlsx-Sheet1-Unnamed_567
Caption: (Supplementary Table 2) to identify gene-set signatures representing highly expressed cell-type-specific genes (Supplementary data **4**)  Supplementary Data 4
Genes (5): OAZ1, ATF4, ENDOD1, IFNGR2, RPL10

Column: 41467_2018_6498_MOESM7_ESM.xlsx-Sheet1-Unnamed_568
Caption: (Supplementary Table 2) to identify gene-set signatures representing highly expressed cell-type-specific genes (Supplementary data **4**)  Supplementary Data 4
Genes (5): KAT6B, ATP5MG, FCER1A, GLRX, B4GALT1

Column: 41467_2018_6498_MOESM7_ESM.xlsx-Sheet1-Unnamed_569
Caption: (Supplementary Table 2) to identify gene-set signatures representing highly expressed cell-type-specific genes (Supplementary data **4**)  Supplementary Data 4
Genes (5): POLDIP2, PAH, ACLY, RPL10L, GOLGA8A

Column: 41467_2018_6498_MOESM7_ESM.xlsx-Sheet1-Unnamed_571
Caption: (Supplementary Table 2) to identify gene-set signatures representing highly expressed cell-type-specific genes (Supplementary data **4**)  Supplementary Data 4
Genes (5): SPART, LUC7L3, NET1, RPL3, CAPG

Column: 41467_2018_6498_MOESM7_ESM.xlsx-Sheet1-Unnamed_572
Caption: (Supplementary Table 2) to identify gene-set signatures representing highly expressed cell-type-specific genes (Supplementary data **4**)  Supplementary Data 4
Genes (5): WLS, STK24, NDN, BBS2, CD63

Column: 41467_2018_6498_MOESM7_ESM.xlsx-Sheet1-Unnamed_573
Caption: (Supplementary Table 2) to identify gene-set signatures representing highly expressed cell-type-specific genes (Supplementary data **4**)  Supplementary Data 4
Genes (5): ADAMTS1, PRKAR1A, ARHGEF9, LMNA, CCNC
